Paper: PMC5962360
Source: Rummagene, which extracts columns of genes from supplementary tables. Genes are given as human symbols even where the study used another organism, and not in the table's order.

Column: NIHMS911891-supplement-1.docx-3-Antibody
Caption: Arnold Kriegstein’s lab (UCSF). Control lines were sex- and age-matched to the subject lines (**Supplementary Table 1**)
Genes (17): BCL11B, FEZF2, CUX1, SOX2, GAD2, CD44, PAX6, GFAP, NANOG, POU5F1, NKX2-1, FOXP2, AFP, TBR1, SMN1, MAP2, RBFOX3

Column: NIHMS911891-supplement-1.docx-5-Gene
Caption: Arnold Kriegstein’s lab (UCSF). Control lines were sex- and age-matched to the subject lines (**Supplementary Table 1**)
Genes (12): MAP2, S100B, GUSB, CUX1, GAD1, CD44, BCL11B, SATB2, FEZF2, GFAP, GAD2, TBR1
